Paper: PMC13504140
Source: Rummagene, which extracts columns of genes from supplementary tables. Genes are given as human symbols even where the study used another organism, and not in the table's order.

Column: 10162_2026_1054_MOESM2_ESM.xlsx-Table_S8_MAGMA_genes-GENE
Genes (75): ABCC10, ANKRA2, APOM, ARHGEF28, BAG6, BPTF, BTNL2, CCDC17, CCDC179, CHAC1, CHADL, CIMAP1D, CIMIP6, CLIC1, CRIP3, CSNK2B, CYP21A2, DDAH2, EML6, EP300, EXOC6, EYA4, GADD45B, GAS2, GPBP1L1, GPSM3, HLA-DMB, HLA-DOB, HLA-DQA1, HLA-DQA2, HLA-DQB1, HLA-DRA, HLA-DRB1, HLA-DRB5, HSPA1A, HSPA1B, HSPA1L, ILDR1, KLHL27, LSM2, LY6G6C, MADCAM1, MAST2, MSH5, MYO7A, NID2, NOL12, NOTCH4, OR14J1, OR2W1, PIK3R3, PLEKHG3, PPARGC1A, PPP1R13B, PRRC2A, PSMB8, PSMB9, RANGAP1, SAPCD1, SHC2, SPTBN1, SVIP, TAP1, TAP2, TMEM69, TRIOBP, TSBP1, UTP15, VARS1, VWA7, XRCC3, ZC3H7B, ZFYVE21, ZNF311, ZNF318
